Gene lists read by software from the paper's tables and supplementary files (Rummagene). Names were converted to human gene symbols, whatever the organism studied; row order is not kept.

Genes (10): HDAC1 PPIA ISG20L2 PSMD14 BIRC5 CD320 NRAS PSMD1 GMFB RAC1
Column: medi-101-e31814-s002.xls-Sheet1-Table_S2_Relationship_between_expression_levels_of_10_IRHGs_and_drug_sensitivity

Genes (2016): PLCG2 INSL5 BCAR1 TUFM TNFRSF10A NOX1 TAFA2 SREBF1 MAP3K5 IGF1 IL11 IFNK GSTP1 NOS1 PTGFR TCF4 OLR1 NR3C1 TNFRSF11B APCS HMGB1 NPFF KIR2DL1 XDH DEFB115 DEFB129 C4BPB CD300E LTB4R TMSB4Y C5AR2 CLEC11A LEPR IL9 MAP3K1 RNF135 CTSG REG1A TNFRSF11A IL36G SCARF1 KAT2B TAC1 IFNG TIFA BPI TNFRSF10B RETN SP1 RNF125 BLNK NPPA GLI1 VPS45 IFIT3 INPP5D GDF15 RBCK1 CD1C SCG2 LAT NTF3 S100A10 SIRT1 APLNR PRKCD LAIR1 CCN2 C8G AP3B1 NFATC1 COPS8 AVPR2 DDX3X FABP6 CYBA TSHR SLAMF8 SNCA USP4 NFAT5 CALCA SMARCA2 ANGPTL3 RLN1 AKT2 IRF6 SPHK1 PLK1 PLAU SEMA5B LILRB3 TLR9 XBP1 AAMP SLAMF9 LACRT LCN10 KCNH2 CR2 CMTM3 PTGER4 MAP2K6 HSP90AB1 CXCL14 RIPK3 PIK3R2 HSP90AA1 C1QBP TREM1 RLN2 RBP5 DDX17 CMTM2 CNTFR OTUD7B BCL3 NR4A2 CLEC7A VAV2 IL36R NKIRAS1 IFNGR2 NR5A1 BID NDP IL13RA1 SLC11A1 LRP1 CNOT4 SAMHD1 C5AR1 FGF5 DEFB136 MS4A8 OPRL1 PSMD6 TRIM27 PSMD8 CCR3 CRABP1 FGF14 PSMD14 IL36A CRLF2 OSTN TEC LCN9 DEFB135 ZBTB16 NEU1 OAS2 FABP5 NR2F1 TRIM62 CXCR4 HLA-DRA MAP1LC3C VLDLR IL2RG NOS2 S100A6 PDIA3 CHUK PSMD11 ACKR3 KIR2DS1 KLRC4 ATF4 ACVR1B TMSB15A MUL1 AZI2 TAFA5 RHOA NPY PLAAT4 KIR2DS5 INSR NLRP14 IL26 PMP2 TNIP3 PDCD1 BPIFA2 SRC IFITM1 PTGS2 PLXNB3 KCNJ8 GRB2 C5 RLN3 TP73 CD70 TFR2 APOBEC3H HLA-DPA1 HNF4A SLAMF7 PPARG SCT EDN1 VEGFB DEFB126 POMC STAT3 IL3RA HDGFL3 ECD ZMYND11 CLEC4E FAM3B CSPG5 CREB1 PSMD13 ITGB1 BIRC2 SEMA3G IL1R2 LTBP4 PRLR GATA4 CYSLTR2 CACTIN SLC22A17 DEFA6 MAPK1 PTK2 NCR1 EHMT2 VEGFC CD1D FGFR4 IFI6 AMHR2 GNLY NRG2 SARM1 MFN2 CBLC IRF7 CAPRIN1 USP2 CCDC88A RABEP2 HSPA4 PYCARD KIR2DL3 TNFSF18 PCSK2 MID2 CGB2 PTPRC BTN3A1 ULBP2 MST1R RAC1 EBI3 CALCB CD209 VAV1 HNRNPL PDGFC CORO2A CTSS GDF11 REG3G WFDC2 GPER1 SEMA3C CXCL2 FOS ANXA2 IL24 CXCR6 SYP PTH CALCOCO2 ADIPOQ TNF NLRP3 SHC1 TNFAIP3 SPAG11B FGF19 VGF IL12RB2 IDO1 PIK3C3 IL1RN TAP2 DAXX ACHE FGFRL1 MAP2K2 MPO PSMD4 PIK3R5 LEP RXRA IL23R CAV1 IFIH1 FURIN BMX RORC PTGES2 TINAGL1 NRG4 PF4V1 ESRRG SEM1 NFYC KNG1 INHA PGF SEMA6C NR0B1 GKN1 TRIM21 ARRB2 ANGPTL4 PTPN6 HLA-DOA LCN6 PSMD7 BCL2 DDX60L CMTM7 NFATC2 MAP3K8 TNFRSF17 MSR1 ORAI1 HLA-E KLRD1 TRIM63 BMP6 BMP2 NTS CDC42 OTUB2 S100A14 SEMA4D PPARGC1B CCR8 KLRK1 MUC1 SOS1 MICA CRKL IL18 PCSK1 LTA FCN1 NLRP13 PPP3R1 EGFR CDKN2A CD244 BCL10 FLT4 TRIM15 IL19 PLXNC1 LTB4R2 SAA1 PIK3R1 OTUD5 TLR2 TOR2A AIRE MERTK DHX58 TPSB2 NFATC3 MLNR EGR1 BMP10 SHC2 ANGPTL2 IL13RA2 IFNA17 UBE2N CEACAM1 CD3D KIR2DL5A AR TRH FGF6 CSF2 CASP3 FGF3 ACO1 CHGA MAP3K4 THRB RFX5 IGK RBP1 AGER IL21 CCL21 TRIM36 CETP TNIP1 CD28 TXNIP SH2D1B TRAF2 FABP4 TNFRSF18 MTOR SPON2 SOCS3 ANGPTL7 TICAM1 WNT3A CD247 NLRC4 SEMA6D AHR SORT1 GPSM1 FCGR3B DES USP7 TLR6 IGF2 CCNT1 TSC1 HAVCR2 MASP1 AGTR1 CCL4L2 TMPRSS6 SEMA4F MAP2K7 LGALS3 GCGR MARCO SBDS LCK SIAH1 CCL7 TAPBPL F2RL2 PDGFD KLRC1 PTGER2 INSL4 INSL3 NFE2L2 BMP15 COPS5 ULBP1 RB1 TREM2 CGB3 IFNLR1 HLA-A MTA1 AKNA MYDGF ITGAX CFB ANGPTL6 PIK3CD PSTPIP1 INS LPA TREML2 FZD1 NTN1 SLAMF6 TNFRSF4 ROBO1 UCN2 CD37 OPRD1 ARTN PGC UCP2 TUBB3 GREM1 BTK FASLG WFDC12 STAT5B HRG NLRP7 ADIPOR2 POLR2F HLA-DQA1 MMP9 AHNAK NOTCH1 GNRH1 KHSRP PLXNA2 DOK3 NR1H3 DLL4 HLA-DRB5 HSPA2 IFNE JAK1 CCL3L3 CARD11 MYD88 CGB7 MOV10 PDGFB PSMC4 ACKR2 IL1RAP ESRRA SYTL1 TMSB15B APOH LILRA2 AKT1 LBP SPP1 BPIFA3 HLA-DQB1 STAT6 RPL19 EREG DEFA1 CALCR NOXA1 LRRFIP2 PROK1 CXCL11 ARF6 FAS RARRES2 DEFB1 YWHAE MCHR2 IRF5 HP FSTL1 CYLD CD72 REL FLI1 CD53 CFLAR PENK TAFA1 GLP1R CACYBP IL22RA1 UCN NMBR SLC10A2 MUC4 KL IRF4 TNFRSF14 PLSCR1 NPR3 TAB3 TNFSF4 GATA6 DNM1L XCL2 RFXANK RORB SSTR2 CCL25 SFTPA1 DEFB121 VIPR1 HJV IFIT1 NTF4 BIRC3 PPIA TRIM32 PIAS1 IL16 AREG KITLG CLCF1 MAP3K3 CCR6 SCARB1 ACAP1 BPIFB4 RGMB RAC3 BGN LGALS4 SERPINB9 ESR2 CER1 DEFB128 TYRO3 RCAN1 TYK2 IRAK2 ITGB2 UTS2 VIP S100A8 ACKR1 IL4 CCL19 BPHL PSMD2 PTAFR DEFB103B PIK3CG IRAK3 LTBR IL15 C7 RNF31 CALM1 IL36RN ACKR4 CTSH IRAK1BP1 TBK1 CTF1 HSPA14 HLA-DMB SMAD4 CTCF ACVR1C TLR4 CAMP LTBP3 ING4 APOBEC3G TACR1 PML SECTM1 NRP2 MAPKAPK2 SMARCE1 DHX33 CCL20 STUB1 C4A IRF2BP1 MC1R KIR3DL3 HOXA9 LY86 IL31 CRIPTO3 IL17A ATF2 CCR10 MKNK1 TRIM23 ESR1 PIAS3 DEFB127 PSMD1 TRIM45 MAP2K1 SIVA1 LILRA4 TAFA4 DUSP16 VIPR2 PTH2R LHCGR NLRC3 CD3E SEPTIN7 TGFB1 TFRC FCGR2B GALR3 CGB8 IL18R1 CRLF3 TK2 ERBIN NUMBL IL1R1 CCL18 AKT3 CCL5 SIGLEC6 TRPC4AP FABP7 HMOX1 GALP IL1RAPL1 DEFA1B ERAP2 S100B CD1E FAM3D ICOS ARAF LGR6 STAP2 AVPR1B MX2 ELMOD2 FADD LOC102723407 C8B CFTR IKBKG CXCL6 SEMA4A HTR1A AMH A2M OASL SIGLEC7 HSPBP1 CXCL17 SLURP1 CNOT8 S100P IL3 KLKB1 SLIT1 ISG15 CYSLTR1 TNFSF11 IFNA13 HIF1A PPARA OGFR CAMK2A ABCG1 CGB1 MAFB TIE1 MBL2 CTSE CXCR5 NPPB CRHR1 HSPA1L CCR7 GNAI2 DEFB114 CD180 IL32 GAS6 ACE2 PLEC NFIL3 USP17L2 FGF7 CGAS IL11RA MID1 CNTF SLC40A1 EFTUD2 CKLF CMKLR1 THRA GZMB RANBP9 DEFB103A DLK1 HSPA1A LYZ CHP1 HRAS IAPP GNAI3 NGFR GNRH2 RCOR1 CLEC4D SIGLEC1 IFNA6 GCG IFNA16 HACE1 DCK DUOX2 PIK3AP1 CSF2RB NR1I3 CLDN4 SOCS2 NRIP1 STAT2 PQBP1 ATF3 PSMC5 ALB PPP3CC GIP NR2C2 GMFB TRIM71 ZFPM2 IP6K1 PAK1 CARD9 KIR2DL4 PIK3R3 TSLP SMARCA4 ESM1 NR2E3 HFE CX3CR1 GDF9 PGLYRP3 SCTR SMAD7 APOBEC3B HLA-DRB1 BTN3A3 IKBKE VASP TOMM70 PAEP BMPR1A GNAI1 PLAUR HBEGF FGF17 PTGES WFIKKN1 BMP4 MAP3K14 GP2 FGF9 ARG2 OGN LCP2 IL9R GPHA2 PPY CISH CASP4 CLEC4M ITCH IL23A IL2RB IL12RB1 TRIM42 AGRP DEFB104B AMBN TXK PPP3CA PIN1 PSMC1 MAPK3 ORM1 XRCC6 SERPIND1 PTPN11 TRIM14 STAT5A NR2F2 ILF3 IFNW1 ADCYAP1R1 PURA GPR33 TRIM61 LY96 ANOS1 SDC4 TLR5 PLG ICAM2 EPOR GAB1 FYN HTR3D PGR CCL16 PLXNA1 SEMG1 CD79B S100A16 LEFTY2 ORM2 ANGPT4 NPR1 S100A7A NUP153 OPRM1 CD320 SPAG11A IL12B FBXW5 GBP2 RXFP3 ADAR FOXO3 MC3R ITK HDAC11 S100A9 JUN ROBO2 CCL13 DEFB124 LRRFIP1 CCL26 PSMD3 SERPINE1 EDN2 C1R SEMA3D TSC22D3 TRPM2 TEK FSHR MIF SMAD6 NENF TNFSF9 FGF10 TNFRSF19 S100Z ABL1 HLA-B RGS2 AHSG CCL15 CXCL8 APOBEC3F DEFB130A FABP3 EGF NFKB1 NLRP9 ARHGAP15 PTHLH BPIFB6 FGFR3 GHRH FGF13 IFNA8 EDNRA CD5L UCN3 MR1 MTNR1B LEFTY1 AMELX CCR9 TGFB3 HSF1 IL17RA CMTM1 GDF5 STING1 TANK P2RY14 UBR1 PRTN3 CRH MMP7 TYMP CALCRL ZFPM1 FGF1 CSF1R DHCR24 YY1 LCNL1 LALBA SST CX3CL1 NFKB2 CCL17 IGF1R WDR62 ERN1 VTN CXCR1 KIR3DL2 NR6A1 FGF21 SDC2 FGF22 C2 AVPR1A DEFB106A PTCH1 PRKCA NFKBIE SIGLEC9 DEFB118 HLA-G SCGB3A1 LGMN TNFRSF10C HLA-DRB3 TNFSF13B WAS SLC29A3 IFNAR1 NRG3 GLP2R HMGB2 TET2 PGLYRP4 CXCL1 GHSR IFNA1 GHRL FLT3 SIGLEC11 SLPI IFNL1 KIR2DL2 CRABP2 JUND TRIM60 OAS3 PPP1CA OXT TNFSF15 PRKRA ACVRL1 IL22RA2 C1QC BPIFA1 PDK1 BECN1 EPGN LST1 REST NCOR2 GDNF DEFB113 RSAD2 COLEC10 TRAF1 HAMP NR0B2 FXR1 LOC102724971 SCAMP5 ATG12 NKIRAS2 GAL CLEC4C VAV3 FGA RBP4 MRGPRX2 IFNA7 SEMA3A MCHR1 RNASEL PRKX AGT BMP5 TRAF3 TGFA RARA MDK IFNA14 SPI1 SCAF11 TRADD IL33R CBL RAC2 FFAR2 DKK1 IFNB1 SSTR5 VEGFD PDGFRA CCR1 TGFB2 KPNA1 IL25 ZYX CCL4L1 NUDT6 HIF1AN IL38 KDR ECSIT STAT4 TNFRSF13C DEFA3 UBE2V2 TRIM49 RELB APOBEC3C ADA2 DDIT3 VENTX GHRHR ATG5 ELN OSMR IKBKB BIRC5 OPTN SNX27 BTN3A2 DEFB132 TRIM67 CSH2 PPP1CC NR4A1 HTN3 S1PR1 GRAP2 ULBP3 NOD1 IL22 F2R TRAT1 TP53 RARG BRAF DUOX1 ZC3H12A SIGLEC8 CMTM8 IFNA10 FSHB SEMA4C VEGFA SENP2 BTC EDN3 HTR3A MASP2 NR2E1 NCK2 IFITM2 GDF10 TNFSF10 DDX21 TAB1 SREBF2 HSPA8 PRL SMAD3 COLEC12 RASGRP1 CD1A CFP RETNLB GRP RASGEF1B MIA GNRHR MFN1 CD63 LIF RNF5 NCR2 TCHHL1 MYH9 SIGLEC5 TRIM9 ELANE MICB KRAS CMA1 PELI1 TGFBR2 PRDX2 KLK1 ANKRD17 DEFB107B NRTN TBKBP1 CMTM6 FANCC DEFA5 AZGP1 PDF SOCS1 PRMT1 HGF TG TNFRSF12A SELE TXLNA IL17D S100A5 TNFRSF1B SEMA3E LIFR GDF1 PI15 AICDA PRKCQ IL27RA TLR3 ANGPT1 OPRK1 B2M IL6 PTGER1 PYY C3AR1 RAD21 MC4R NUP214 PELI3 S100A13 PTGDS OAS1 FABP2 DR1 ICAM1 ISG20 NR1H4 CXCL3 SSTR1 TLR8 PROS1 FGF18 IL4R NEO1 NEDD4 HDGF GALR2 IL1B ECPAS PAK4 LGALS8 TRIM50 R3HDML FCGRT TGFBR3 ITGB3 HLA-DPB1 SEMA7A CLEC6A IFIT5 HDAC1 FIGNL2 IL21R PTPN2 ISG20L2 AXL DEFB108B AQP9 GSK3A INHBB PLCG1 CEACAM8 NLRP5 CRHR2 UNC93B1 TGFBR1 XCL1 CD46 IL18RAP LCN15 PSME3 IFI16 IFRD1 CCL2 SELENOK S100A1 LTB EPO NFKBIZ UCHL1 NR1D2 TNFSF13 SDC1 ARRB1 C6 RXRB JMJD6 MAPK9 MALT1 CCL23 TLR1 HTR3E RNF41 IL2RA PRKCG IL5 CELA1 GRK5 GPI C3 KIR3DL1 PLA2G4A HCK SIGLEC15 ELF4 IFNL3 RXFP1 CD8A CSF3 ADAM10 CD22 IL17RD E2F1 RFTN1 BMPR2 ITGA3 PAK5 CASP12 IL17B CASP7 SHC4 ADM2 ELOB SEMA6B PSME1 RNASE7 RELA LGALS2 LTF LPCAT2 IRAK1 FAM3C PSMA7 ELAVL1 IL13 PIK3CA KLRC2 RHBDF2 TRIM38 BMP8B VDR CLEC9A PTGDR2 CASP10 CCR4 APOBEC3A PLXNB2 IFNAR2 IFNA2 STAT1 PRKCB SCN5A CTLA4 SNAP23 CTNNB1 ERAP1 CD74 TRIM6 IL10RB TRIB3 RIPK1 PTN PAK3 IL36B SQSTM1 C9 NXN THPO C1QA MET DEFB107A CIITA GMFG CHIT1 LCN2 INSIG1 NODAL TRAFD1 CRLF1 SEMA3F CD3G IFNA21 FCGR1A RBP2 GRN SLX4 S1PR2 ESRRB VCAM1 RAB11A ACVR2B CASP6 RAD23A IFNA4 CLEC1B EDNRB TRHR DYNC2I2 CD1B SKP2 PCBP2 TKFC DHX36 S100A7 GAST LY9 DEFB134 KDM1A VIM RASGRP3 CYTIP TP63 CMTM4 DEFB116 SLIT2 MPL RBP7 FOXA2 BPIFB2 CCL8 TICAM2 DEFB112 NR2F6 DHX9 CCL24 GZMM OBP2B NCR3 PROC CSF2RA SKIC2 RICTOR TYROBP HSPD1 GUCA2A PPP3CB SLC15A4 CD27 FCN2 CD40LG HLA-DMA TRIM5 DEFB119 FGF23 STC2 SH2D1A GHR LECT2 CCL22 TRIM58 CST4 PSME2 HNF4G CXCL9 CD8B PIAS4 PPP3R2 NOX4 PTGDR IL5RA TMSB4X LMBR1L DDX1 OBP2A ITGAM IRAK4 TNFRSF1A KIR2DS3 LYN IFNA5 ADM MFF ACTA1 CEBPB IFI27 SOS2 MEFV ITPR1 CSF1 KIR2DS4 GOPC LTBP2 SFTPD IL37 CDK9 IRF3 ELF1 PF4 PGRMC2 IRF8 DEFB104A TNFRSF8 TLR10 FGF11 CD300LF PROK2 UBQLN1 ARG1 NFYA IGF2R SHC3 SEMA3B C8A ABCC4 IL17RE WNT2B CANX LGR4 GJA1 CRIM1 CCL27 AKAP10 TNFRSF13B FGF20 JAG1 TRIM37 S100A11 DEFB105B CSHL1 GDF7 DUSP10 HLA-DRB4 ITGAL ADCY8 RARB DEFB123 GNB2 TRPV2 CTSK ASCC3 MMP12 SIGIRR CBLB HLA-F CMTM5 GRK2 DEFB4B CD200 ZC3HAV1L TMSB10 PRLHR CTSB CCL3L1 TPM2 SOCS6 PRKCE XCR1 GDF3 S100A2 PDGFA BMP8A CTSD NFYB NGF NRG1 EDIL3 CCNA2 NOD2 THBS1 PARD3 C4BPA JAK3 NCK1 SUGT1 BACH2 PSMD10 NR2C1 NOX3 BPIFB3 MAPK8 CGB5 LMBR1 NOX5 TOLLIP IL1A PRKDC FGF4 GH1 UMODL1 FGF12 CFH PKLR MAP3K7 TRIM55 DDX41 PSMD5 OSM DAB2IP ENDOU BPIFB1 CCN3 HLA-DQA2 IL27 NLRP8 LCN12 RNASE3 DEFB110 ANXA6 ADIPOR1 S100G SDC3 CLTC BRD8 IRF2 MAP2K3 PTX3 BMPR1B RAET1L ANO6 TPST1 IRF9 MAP2K4 MAPT WNT5A LGALS1 FREM1 CCR5 PAK6 TNFSF14 IL7R NPPC SERPING1 FCGR2A QRFP LEAP2 AEN PRDX1 TAP1 CTNNAL1 GPHB5 FGF8 ACVR2A SYK TECPR1 IFIT2 IL34 AIMP1 PDGFRB FCN3 ANXA4 CD300A TNFRSF6B IL20RA CD48 NR4A3 IL10 ADRM1 F11 BCL2A1 NFATC4 LGR5 MAP3K12 HSPA6 YJEFN3 CCL3 TRAF5 SEMA5A TNFRSF10D CD40 ATG16L1 CD4 IRF1 UTS2B PSPN LRRK2 ILK MAVS ITGAV NLRP12 TNFSF12 HRH4 CASP1 NDRG1 RABEP1 RAET1E AVP UNC5CL ATG9A SIGLEC10 CNPY3 ITPR3 PMCH IL17F JAM3 LHB NAMPT IL7 IFNGR1 FLT1 NLRP10 GFAP PDCD1LG2 ETS1 PTH1R TRAF6 TCF7L2 ELOC DCN RNASE2 KLRC3 ABCA1 PCBP1 DCD CXCL16 PELI2 OTUB1 RPS6KA4 IL20 DEFB106B UBE2W BMP7 LTBP1 INSL6 EED OSGIN1 LIMS1 C1QB INHBA DEFA4 TPT1 CCL1 CD79A LCN8 EPPIN TRIB2 GDF2 TRIM24 CCRL2 GPR32 COX5B CCK PROCR SHARPIN PDE12 PGLYRP2 GLRX NAIP PPBP G3BP1 UBD FPR1 EGLN2 PRKACA ANXA1 TNFRSF21 TLR7 CXCL12 SEMG2 BDKRB2 AQP3 RAF1 WNT9B TAB2 TNC RAET1G AGTR2 FPR2 CARD16 CEBPE HTN1 HMGN2 BPIFC C1S AIM2 ZC3HAV1 CXCL5 APLN CD274 OXTR RORA DEFB105A CYBB MSTN GSK3B CDH1 SAA2 TNFRSF25 ANGPTL5 CHP2 CD14 IFNL2 HLA-C PLXNB1 CCN1 NLRP4 CD36 DEFB131A IL6ST RXFP2 CDK4 CTSL CARD6 STIM1 MLST8 DICER1 LCN1 HMGB3 CD86 PIAS2 S100A3 DMBT1 CSK SERPINA3 PLA2G2A RACK1 TNK1 NR5A2 CALR DEFB131B TRIM22 CCL14 APOA1 CDK6 NLRC5 NR1H2 ROBO3 NLRP11 NLRP2 RXRG PIK3CB HTR3B XRCC5 SOD1 TIRAP CD81 IMPDH2 STAB2 TNFRSF9 FGF2 ENG APOD NLRX1 S100A12 IL33 TRIM26 DUSP1 FGFR1 SIRPA GDF6 CSH1 TNFSF8 NFKBIB CXCL13 SEMA6A IL17C ANGPTL1 HTR3C IFITM3 CSRP1 ACTG1 ULK1 CXCR2 PDGFRL IL10RA MANF TRIM65 RUBCN CRP SLC22A3 PSMC3 AZU1 PPARD DEFB130B LRSAM1 PKN1 CXCR3 OLFM4 C4B RPS19 EPS8 IL20RB FABP9 PSMB8 SIAH2 TAFA3 PDYN CCL28 TRIM7 F2RL3 PLXNA3 IGL RPS6KA5 BDNF CAT TRAIP NR3C2 IL2 TRIM56 CD19 HDAC2 PACSIN1 NR1I2 PAK2 RIPK2 PPP4C NR1D1 INHBC SH3BP2 AMFR PRF1 PMAIP1 LGALS9 CSF3R CHGB PI3 ELP2 HCST CDNF PDIA2 BMP3 TSHB MUC5AC ADRB1 CASP8 STC1 IL17RC PSMC2 FCER1G NRP1 PTGER3 PTEN PTH2 ADRB2 IREB2 NCKAP1L TPP2 NFKBIA AIP TRIM13 SFTPA2 TRIM8 EIF4E MC2R CRIPTO P2RX7 CXCL10 DEFB125 GH2 TRIM28 GREM2 CARD18 PNOC SEMA4G INHBE NLRP1 PLXNA4 NMB NLRP6 TRIM66 FGF16 NRAS HERC5 ZAP70 MAPK14 HSPA5 RUNX3 DEFB4A GIPR UBXN1 ZBP1 JAG2 PRLH PPARGC1A CAMKK2 PTK2B TIPE2 IFI30 FLT3LG SEMA4B MX1 APOM TAX1BP1 IL31RA IGH CEBPD RFXAP INS-IGF2 FCGR3A PLTP PGLYRP1 SOCS5 HSP90B1 LANCL1 FGFR2 MTNR1A FGR IL12A PLXND1 PSMC6 F2RL1 HSPA1B PTMA FABP12 TRIM47 SLAMF1 MLN RUSC1 PRKN BMP1 JAK2 XIAP SRXN1 EIF2AK2 IL17RB CGA IL6R SPINK5 IL15RA HLA-DOB GPR17 TAPBP CORT RAG1 TRIM25 CCL4 RIGI CCL11 BST2
Column: medi-101-e31814-s001.xls-Sheet1-Table_S1_Immune-related_genes_IRGs

Paper: PMC9678506
